Paper: PMC5389837
Gene lists read by software from the paper's tables and supplementary files (Rummagene). Names were converted to human gene symbols, whatever the organism studied; row order is not kept.

Column: pone.0175464.s001.docx-1-Symbol
Caption: design tool. Primer sequences and transcript accession numbers are provided in Table A in **S1 File**  Supplementary Tables: A-T.(DOCX)  Click here for additional data file
Genes (64): DHRS12 OAT KCTD20 ODF2L STC1 IAH1 PAPPA NOTCH2 CLMN RND3 BTBD6 MX1 SAMTOR IFNAR2 APOD NTRK1 IL17RD PRPF8 TNFAIP6 ITGB5 PRSS23 KBTBD7 PTGFR RDH14 SLMAP SCD5 ZFHX3 IRF9 PPM1K CHMP7 FBXL7 TNKS GADD45A RIGI TRIB1 ERAP1 TMOD1 RGN BCAT2 CASQ1 ACSS3 HEY2 NEXMIF BTBD7 FBXO28 MS4A8 CTSL SUGCT ADIPOR2 JADE3 LIMD2 ARHGAP18 ADAM17 MEX3C FIBIN TXNDC11 CHCHD10 DUSP7 SMIM1 EPSTI1 GOT1 P3H2 MAOA SLC25A28

Column: pone.0175464.s001.docx-2-Symbol
Caption: design tool. Primer sequences and transcript accession numbers are provided in Table A in **S1 File**  Supplementary Tables: A-T.(DOCX)  Click here for additional data file
Genes (42): TC2N CTSL RSPRY1 HEY2 SH3BP2 PRSS23 PRDM1 OAS1 SLC25A28 SLMAP NOTCH2 JADE3 GPRC5B DESI1 SH3D19 REV3L PDGFB NTAQ1 DHRS12 RIGI EPSTI1 TNFAIP6 TMOD2 CHCHD10 TMED5 PTGFR MX1 TXNDC11 TNKS FBXL7 ITGB5 PARP14 TMOD1 USP18 STC1 RGN CHMP7 SUGCT IAH1 ATP10D BTBD7 OSTM1

Column: pone.0175464.s001.docx-3-Symbol
Caption: design tool. Primer sequences and transcript accession numbers are provided in Table A in **S1 File**  Supplementary Tables: A-T.(DOCX)  Click here for additional data file
Genes (11): TC2N RGN STC1 HEY2 MX1 TXNDC11 TNFAIP6 CHMP7 PARP14 OAS1 LAMB2

Column: pone.0175464.s001.docx-4-Associated_Gene_Name
Caption: design tool. Primer sequences and transcript accession numbers are provided in Table A in **S1 File**  Supplementary Tables: A-T.(DOCX)  Click here for additional data file
Genes (37): ODF2L CHMP7 CHCHD10 MS4A8 TMEM254 PAPPA DHRS12 FBXL7 CLMN SUGCT SLMAP MAOA ITGB5 TNKS OAT JADE3 MEX3C GOT1 ADAM17 DUSP7 ARHGAP18 RGN EPSTI1 ARHGAP28 BCAT2 CASQ1 TXNDC11 SLC25A28 TMOD1 IRF9 BEX2 GADD45A SAMTOR BTBD7 ADIPOR2 HEY2 RDH14

Column: pone.0175464.s001.docx-5-Associated_Gene_Name
Caption: design tool. Primer sequences and transcript accession numbers are provided in Table A in **S1 File**  Supplementary Tables: A-T.(DOCX)  Click here for additional data file
Genes (24): EPSTI1 RPS26 BTBD7 TXNDC11 TC2N CHCHD10 TMOD2 RIGI BEX2 SLC25A28 SLMAP JADE3 FBXL7 USP18 SUGCT RGN HEY2 TMOD1 PARP14 TNKS SH3D19 PTPN13 DHRS12 OAS1

Column: pone.0175464.s001.docx-6-Associated_Gene_Name
Caption: design tool. Primer sequences and transcript accession numbers are provided in Table A in **S1 File**  Supplementary Tables: A-T.(DOCX)  Click here for additional data file
Genes (7): MKRN1 PARP14 TC2N BEX2 TXNDC11 HEY2 RGN
